Paper: PMC12888617
Source: Rummagene, which extracts columns of genes from supplementary tables. Genes are given as human symbols even where the study used another organism, and not in the table's order.

Column: 40659_2026_Article_668.nxml-Table_1-Gene
Genes (5): CDK4, CYP11A1, PCNA, CYP17A1, GAPDH
